Paper: PMC12322357
Gene lists read by software from the paper's tables and supplementary files (Rummagene). Names were converted to human gene symbols, whatever the organism studied; row order is not kept.

Column: MRD-92-e70043.nxml-Table_1-Target
Genes (12): ADGRF5 FNDC4 FNDC5 GAPDH IFNAR1 IFNAR2 ISG15 ITGAV ITGB1 MX1 MX2 RPL19
